Source: Rummagene, which extracts columns of genes from supplementary tables. Genes are given as human symbols even where the study used another organism, and not in the table's order.

Genes (10): ARID2, ATM, ATR, ATRX, BRCA1, BRCA2, BRIP1, MLH3, MSH6, PALB2
Column: jitc-2021-002336supp004.xlsx-Sheet1-online_supplemental_table_S4_Permutation_analysis_of_mutation_rates_in_DDR_pathway_genes_in_POLE_drivers

Paper: PMC8420654
